Source: Rummagene, which extracts columns of genes from supplementary tables. Genes are given as human symbols even where the study used another organism, and not in the table's order.

Genes (9): SLC24A3, TRPM8, FHL5, PRDM16, SUGCT, LRP1, ASTN1, PHACTR1, NGF
Column: 10-1055-a-2313-0311-s23060235.pdf-0-Corresponding

Genes (7): F2, TSPAN15, SLC44A2, FGG, F5, F11, ABO
Column: 10-1055-a-2313-0311-s23060235.pdf-3-Nearby_Gene

Paper: PMC11518614
